Paper: PMC9167678
Source: Rummagene, which extracts columns of genes from supplementary tables. Genes are given as human symbols even where the study used another organism, and not in the table's order.

Column: mmc1.docx-0-Genes
Caption: Multimedia component 1
Genes (14): CD36 GAPDH GATA4 ISL1 MYH6 MYH7 MYL2 MYL3 POU5F1 RYR2 SDHA SLC27A6 TNNI3 TNNT2
